Paper: PMC13428345
Gene lists read by software from the paper's tables and supplementary files (Rummagene). Names were converted to human gene symbols, whatever the organism studied; row order is not kept.

Column: v2.xml-TABLE_1-Isotype
Genes (5): TUBB2A, TUBB2B, TUBB3, TUBB4B, TUBB6
